Paper: PMC2691666
Source: Rummagene, which extracts columns of genes from supplementary tables. Genes are given as human symbols even where the study used another organism, and not in the table's order.

Column: CG-9-394.nxml--Cancer-Related_Genes
Caption: **1**  Genetic and DNA Methylation Changes in Common Cancer Related GenesTumour Suppressor GenesP53RBAPCMSH2 & MLH1WT1PTENP21 (CDKN1A)INK4A, ARFATMBRCA1, BRCA2REQL4OncogenesEWS/FLI-1BCR/ABLMYCRAS and RAS-familyCDK4FOSEGFR (ERBB2)PAX3/FKHRDHFRMETFGFR1RETCCND1TMPR552/ERG1 or TMPR552/ETV1
Genes (14): CDK4, TP53, APC, PTEN, RET, CCND1, DHFR, FOS, FGFR1, WT1, MET, RB1, MYC, ATM
